Paper: PMC4275175
Source: Rummagene, which extracts columns of genes from supplementary tables. Genes are given as human symbols even where the study used another organism, and not in the table's order.

Column: pone.0111220.s006.docx-0-Table_S3_Genome-wide_association_result_for_the_top_20_single-nucleotide_polymorphisms_SNPs_in_a_comparison_of_AECD_and_NC_3
Caption: shown in S3 Fig. The top 20 SNPs associated with AERD are shown in **S3 Table**  Genome-wide association result for the top 20 single-nucleotide polymorphisms (SNPs) in a comparison of AECD and NC. (DOCX)  Click here for additional data file
Genes (9): PIWIL4, SERP2, PRKG1, DOCK9, ERVFRD-1, BCL7A, CHCHD3, RAB12, CFAP251
